Source: Rummagene, which extracts columns of genes from supplementary tables. Genes are given as human symbols even where the study used another organism, and not in the table's order.

Genes (8): RPL21, RPL22, RPL23, RPL24, RPL26, RPL27, RPL28, RPL29
Column: 41598_2025_Article_32517.nxml-Table_1-Sample_no_2

Genes (5): RPL32, RPL34, RPL35, RPL36, RPL37
Column: 41598_2025_Article_32517.nxml-Table_1-Sample_no_3

Paper: PMC12823583
